Paper: PMC4572886
Gene lists read by software from the paper's tables and supplementary files (Rummagene). Names were converted to human gene symbols, whatever the organism studied; row order is not kept.

Column: supp_djv178_Supplementary_Table_1_270515.xls-EnCa_score_analyses_241114-Unnamed_1
Caption: Supplementary Data
Genes (110): ADAMTS9, ADCY5, ADRA2A, AMT, ANK1, ANKRD55, ARAP1, ARL15, BCAR1, BCL11A, BDNF, BLTP3A, CADM2, CCND2, CDC123, CDKAL1, CDKN2B, CILP2, CRY2, DGKB, DNAJC27, ELP1, ETV5, FADS1, FAIM2, FAM13A, FANCL, FOXA2, FTO, G6PC2, GCK, GCKR, GIPR, GLIS3, GLS2, GNPDA2, GPRC5B, GRB10, GRB14, HHEX, HIP1, HMG20A, HMGA2, HNF1A, IGF1, IGF2BP2, IRS1, JAZF1, KCNJ11, KCNQ1, KCTD15, KL, KLF14, KLHL42, LINGO2, LRP1B, LYPLAL1, MADD, MAP2K5, MAP3K19, MC4R, MTCH2, MTIF3, MTNR1B, NEGR1, NOTCH2, NR4A3, NRXN3, NUDT3, P2RX2, PCSK1, PDGFC, PDX1, PEPD, PPARG, PPP1R3B, PRC1, PRKD1, PROX1, PTBP2, QPCTL, RPL27A, RREB1, RSPO3, SEC16B, SH2B1, SLC2A2, SLC30A8, SLC39A8, SPRY2, TCF7L2, TET2, TFAP2B, TFB1M, THADA, TLE1, TLE4, TMEM160, TMEM18, TNNI3K, TOP1, TP53INP1, UBE2E2, VPS13C, WARS1, WFS1, ZBED3, ZFAND6, ZMIZ1, ZNF608
